Gene lists read by software from the paper's tables and supplementary files (Rummagene). Names were converted to human gene symbols, whatever the organism studied; row order is not kept.

Genes (66): FKBP4, GMFG, IDNK, TOPBP1, RBM14, ATF5, IER3, UBALD2, RPL8, DCAF12, KCNMB3, NIN, RFTN1, TSPAN31, CDC42, NCDN, SLAMF6, RPLP0, TCL1B, SNRPD3, AAMDC, SRXN1, ANKRD37, YWHAZ, HMCES, CHAC2, LTBP3, HLA-DOB, CYB561A3, TCL1A, SYT17, SPATA20, FLOT2, ITGB7, CD27, FCRLA, NUTF2, FKBP11, DPH5, TLR6, C5, CCDC86, SMIM19, RPF2, RASGRP3, IGFLR1, HBP1, SMIM14, RRS1, TMEM160, GRPEL1, CTPS2, LYN, HLA-DMB, HSPA5, IRAG2, COMMD6, ATP8A1, MARS2, HLA-DMA, PNPLA7, SPSB3, HPS3, PIM2, RMI2, CDC25A
Column: 12964_2015_91_MOESM3_ESM.docx-0-Gene_Name

Paper: PMC4350884
